Paper: PMC12527871
Source: Rummagene, which extracts columns of genes from supplementary tables. Genes are given as human symbols even where the study used another organism, and not in the table's order.

Column: Table1.xlsx-Table_S6-Unnamed_1
Genes (730): AAK1 ABCA1 ACAP2 ACBD3 ACSL1 ACSL4 ACTR2 ACTR3 ADA2 ADAM10 ADAR ADD3 AGFG1 AGPAT3 AHR AIDA AKAP13 AKAP9 AKR1C3 ALCAM ALDH1A1 ALOX5 ANKHD1 ANKRD11 ANKRD22 ANP32A ANXA5 AOAH APBB1IP APLP2 APOBEC3A APOL6 ARCN1 AREG ARHGAP26 ARID1A ARL5A ARPC1B ARPC5 ASGR1 ATF7IP ATG3 ATP5F1D ATP5F1E ATP5ME ATP6AP1 ATP6V0C ATP6V0D1 ATP6V1B2 BACC1 BACH1 BASP1 BATF3 BCL2A1 BCL6 BCLAF1 BLOC1S6 BLVRB BNIP2 BOD1L1 BPTF BRD4 BRD7 BRI3 BTG1 BZW1 C18orf32 C1orf162 C3AR1 CAB39 CALCOCO2 CALHM6 CALR CAMK2D CANX CAP1 CAPNS1 CARD16 CASP1 CASP4 CAST CAT CBL CBX3 CCDC88A CCNL1 CCPG1 CCR1 CCR2 CCT5 CD163 CD164 CD1C CD1D CD1E CD302 CD36 CD44 CD46 CD53 CD81 CD93 CDK2AP1 CDV3 CEBPB CEBPD CEBPZ CEP170 CEP350 CFP CHCHD10 CHD2 CHPT1 CHURC1 CKLF CLEC10A CLEC12A CLINT1 CLTC CMPK1 CMPK2 CNDP2 CNTRL COMT COPB1 COTL1 COX16 CPD CPM CPVL CRIP1 CRTAP CRYBG1 CSDE1 CSF3R CSNK1A1 CTDNEP1 CTNNA1 CTR9 CTSA CTSB CTSC CTSD CTSH CTSS CTSZ CUL3 CYBA CYBB DAPP1 DAZAP2 DDX18 DDX21 DDX24 DDX39B DDX3X DDX5 DDX60 DDX60L DEK DHX9 DICER1 DMXL2 DNAJA1 DNAJC15 DNAJC8 DOCK10 DOCK11 DOCK2 DOCK8 DPYD DPYSL2 DSE DTX3L DUSP1 DUSP2 DUSP6 DYNC1H1 DYNC1I2 DYNC1LI1 ECI1 EEA1 EEF1G EFCAB14 EFHD2 EGR1 EHBP1L1 EIF2AK2 EIF2S2 EIF3A EIF3J EIF4A1 EIF4B EIF4G1 EIF4G2 EIF4G3 EMILIN2 ENO1 EP300 EPRS1 EPSTI1 ERO1A ETNK1 ETS2 EVI2B FAM111A FAM120A FAM89B FAR1 FCGR1A FCGR2A FCGR2B FCGRT FCN1 FERMT3 FGD2 FGD4 FGL2 FKBP5 FLNA FLT3 FN1 FNBP1 FNDC3B FOXN2 FPR1 FRAT2 FYB1 G3BP1 GABARAP GALNT1 GAPT GAS7 GBP1 GBP2 GBP4 GBP5 GCA GIGYF2 GIMAP4 GIMAP5 GIMAP7 GIMAP8 GLRX GLS GM2A GNAI2 GNAS GNB1 GNB2 GNB4 GNG10 GNL3L GNS GPCPD1 GPI GRB2 GRK2 GRK3 GRN GSPT1 GTF2I H1-10 H1-3 H1-4 H2AC20 H3-3A H4C3 HCLS1 HDAC9 HDLBP HEBP2 HELZ HERC5 HIPK2 HIPK3 HLA-A HLA-B HLA-C HLA-F HMOX1 HNRNPA2B1 HNRNPAB HNRNPC HNRNPD HNRNPF HNRNPH2 HNRNPK HNRNPM HNRNPR HNRNPU HOOK3 HP1BP3 HRH2 HSD17B4 HSP90B1 HSPA1A HSPA5 HSPA9 ICAM3 IDO1 IER2 IER3 IER5 IFI16 IFI30 IFI44 IFI44L IFI6 IFIH1 IFIT3 IFITM1 IFITM2 IFITM3 IFNAR1 IFNGR1 IFNGR2 IGF2R IGFLR1 IGSF6 IL10RB IL13RA1 IL17RA IL6R IL6ST IQGAP1 IQGAP2 IRAK3 IRF1 IRF2BP2 IRF9 ISG15 ITGA4 ITGB1 ITGB2 ITPR2 ITPRIPL2 JAK1 JAK2 JAML JDP2 JMJD1C JUND KAT6A KCTD12 KDM1B KHDRBS1 KIAA0930 KLF10 KLF13 KLF6 KMT2A KMT2C KRTCAP2 LAMP1 LAMP2 LAP3 LARP1 LARS1 LBR LCP1 LCP2 LGALS3 LGALS3BP LHFPL2 LILRB1 LILRB2 LILRB3 LMO2 LMO4 LNPEP LPGAT1 LPP LRP1 LRPPRC LRRK2 LSP1 LY6E LYL1 LYN LYSMD2 LYST LYZ MACF1 MACROH2A1 MAFB MAN2B1 MAP2K2 MAP3K1 MAP3K2 MARCKS MAT2B MBD2 MBNL1 MBOAT7 MDM4 MED13L MEGF9 METRNL MIER1 MIF MLEC MNDA MOB1A MOB1B MPEG1 MR1 MRC1 MRPS24 MS4A6A MSN MT-ATP6 MT-ATP8 MT-CO1 MT-CO2 MT-CO3 MT-CYB MT-ND1 MT-ND2 MT-ND3 MT-ND4 MT-ND4L MT-ND5 MTDH MTPN MX1 MX2 MXD1 MYCBP2 MYD88 MYH9 MYOF NAGK NAIP NAMPT NARS1 NASP NCF2 NCKAP1L NCOA3 NCOA4 NDUFA13 NDUFA7 NENF NFIL3 NFKBIA NFKBIZ NIN NIPBL NME2 NMI NMT1 NPTN NRIP1 NSA2 NSL1 NUB1 NUCLEOLIN NUFIP2 OAS2 OAS3 OGFRL1 OSBPL11 OSBPL8 P4HA1 PABPC4 PAGR1 PAK1 PAK2 PARP4 PARP9 PARVG PCBP1 PDIA3 PET100 PGK1 PGP PHACTR2 PHC2 PICALM PIK3AP1 PIK3CG PIM1 PIP4K2A PJA2 PKN1 PLAC8 PLBD1 PLEK PLEKHO1 PLSCR1 PLXDC2 PLXNC1 POLD4 PPP1R10 PPP1R12A PPP1R14A PPP1R14B PPT1 PRKAR1A PRKCB PRKCD PRKDC PRP4K PRPF40A PRRC2C PSAP PSIP1 PSMA2 PSMA4 PSMA6 PSMB10 PSMB3 PSMB8 PSMB9 PSME1 PSME2 PSTPIP2 PTBP3 PTEN PTP4A2 PTPN1 PTPN12 PTPN6 PTPRA PTPRC PTPRE PTPRJ PUM1 QKI RAB11FIP1 RAB14 RAB21 RAB31 RAB5IF RAB8A RAB8B RAC1 RAD21 RAD50 RANBP2 RAP2B RASSF2 RBM47 RBMS1 RGS18 RHOQ RIF1 RIGI RIPOR2 RNASE6 RNASEK RNF130 RNF145 RNF149 RNF213 RNH1 ROCK1 RPL17 RPL36A RPN2 RPS10 RPS17 RPS29 RPS6KA3 RTN3 RYBP S100A8 S100A9 SAMD9 SAMD9L SAMHD1 SAMSN1 SAP30 SARNP SCAF11 SCARB2 SCIMP SECTM1 SEL1L SEMA4D SERBP1 SERPINA1 SERPING1 SET SETX SFPQ SHTN1 SIPA1 SIRPA SIRPB1 SKAP2 SLA SLAMF8 SLC1A3 SLC30A1 SLC38A2 SLC8A1 SLK SMAP2 SMARCA5 SMARCE1 SMC1A SMCHD1 SNX10 SNX18 SOAT1 SOCS3 SOD2 SON SP100 SP110 SPCS3 SPTLC2 SQOR SRGAP1 SRM SRSF9 SSU72 ST8SIA4 STAB1 STAG2 STAT1 STAT2 STAT3 STK17B SUPT16H SUZ12 SYK SYNCRIP TACC1 TAF10 TAOK1 TAP1 TAPBP TARS1 TBL1X TET2 TET3 TFEC TGFB1 TGFBR2 TGOLN2 TIMP2 TLN1 TLR1 TLR2 TLR4 TLR5 TLR6 TLR8 TM9SF2 TM9SF3 TMBIM6 TMEM123 TMEM170B TMOD3 TMPO TMT1A TNFAIP3 TNFSF10 TNFSF13B TOMM5 TOP1 TOP2B TPM3 TPM4 TPP1 TPR TRAPPC5 TRIM14 TRIM22 TRIM25 TRIM38 TRIP12 TRPS1 TUT7 TXNIP TYMP U2SURP UBC UBE2L6 UBE2M UBE2Q1 UBE2R2 UBE2V1 UHMK1 UTRN VAMP5 VASP VCAN VMP1 VPS13C VPS4B VSIG4 VSIR WAPL WARS1 WAS WASF2 WASHC4 WIPF1 WNK1 WSB1 XAF1 XIAP XPO1 XRCC5 XRCC6 XRN1 XRN2 YBX3 YME1L1 YWHAB YWHAH YWHAZ YY1 ZBTB16 ZBTB7A ZC3H13 ZCCHC2 ZDHHC20 ZEB2 ZFP36 ZFP36L1 ZFP36L2 ZNF106 ZNF207 ZNF217 ZYX
